Paper: PMC12562197
Gene lists read by software from the paper's tables and supplementary files (Rummagene). Names were converted to human gene symbols, whatever the organism studied; row order is not kept.

Column: antioxidants-14-01208.nxml-Table_2-Target_Genes
Genes (16): ACAA2 IL10 G6PC2 TJP1 TLR4 FAS TJP2 A4GALT GK PYGL IL17A NLRP3 CLDN1 SREBF1 OCLN RPL17
